Gene lists read by software from the paper's tables and supplementary files (Rummagene). Names were converted to human gene symbols, whatever the organism studied; row order is not kept.

Genes (16): KIAA1755, LRRC17, GRB14, ABCA9, SPSB1, DLX2, KRT16, MCC, RTL8B, LMO2, FHDC1, ZMYND15, JAM2, SDK2, SBNO2, IFIT3
Column: pone.0197350.s009.xlsx-Sheet1-Unnamed_2
Caption: hints of differential response that reflect biological differences due to merlin loss (S4 Text; **S9 Table**)  Differentially expressed genes due to drug treatment of isogenic human merlin-wildtype and merlin-deficient arachnoidal cell and Schwann cell pairs that are discordant for direction of response.(XLSX)  Click here for additional data file

Genes (6): SLC20A1, AP1M2, CNNM1, NRG1, MYO7B, ELOVL6
Column: pone.0197350.s009.xlsx-Sheet1-Unnamed_3

Genes (74): PREX1, MTCL3, MMP2, PTN, RGMB, PDCD1LG2, RAB3B, CD163L1, GABRB1, CBX2, LRATD2, KIRREL3, SDC1, NREP, FAM171A1, RNF182, HS3ST5, TOX, SH2D5, ZNF804A, SKP2, SLITRK1, CDH10, GPR85, EDN1, NRG1, CADM1, UNG, HMGA2, TNFRSF21, CYFIP2, DENND2A, NUAK2, TRIM36, INSYN2B, CDH4, RBM24, SLIT2, BCL7A, MAMLD1, KIT, CCNJL, FGF1, STK40, MSH2, FBLN7, OSBPL3, MEIS2, EPHB2, DPF3, PSTPIP2, MMP1, FMN1, SPATA13, OAF, EPHB1, CDH13, TNC, GLI3, GPR39, UCK2, ADRB1, TTLL7, CTH, PRKAR2B, ANKRD18B, CDCA7, F3, CDCA7L, RNF144B, EVA1A, FJX1, TRABD2A, GJC1
Column: pone.0197350.s007.xlsx-Sheet1-Supplemental_Table_7_-_Genes_DE_due_to_merlin_deficiency_in_both_human_AC_and_SC
Caption: (13.9%) were altered in the same direction (80 down and 74 up) (Fig 6, **S7 Table**)  Genes differentially expressed due to merlin deficiency in both human arachnoidal cells and Schwann cells.(XLSX)  Click here for additional data file

Genes (79): MUC1, ABCA6, RASL11A, CD14, MAP6, ZNF415, INSYN1, TLE2, SEC14L2, APLP1, RGS11, SCN1B, SNAI1, NIPAL2, JAK3, MCAM, HR, C5AR1, FAM8A1, SIPA1L2, SLCO2A1, GLUL, PIK3IP1, ARRDC4, KRT18, ALDH2, LAMA5, ARRDC2, KBTBD11, TPD52L1, DIRAS1, C5orf46, CPT1A, GREM2, SAMD9, TMT1A, ABCD1, VIPR1, ROR2, IFITM1, SYT12, SDK2, FMO4, WWTR1, TNIK, ALDH3A2, MFAP4, ASPN, MMP24, COL9A3, CXCL12, MAN1C1, ISLR, LYNX1, PCDH7, PPP1R14A, GCNT1, ZNF626, CXCL16, SAMD11, HSPB7, CMKLR1, CPM, CNR1, TMEM140, GPRC5C, VAMP8, DEPTOR, TMEM59L, TGFBI, SPINT2, SLC43A2, MGP, CCPG1, SSC5D, PALM, SLC27A3, ANGPTL1, LMOD1
Column: pone.0197350.s007.xlsx-Sheet1-Unnamed_6

Genes (86): NALCN, EFNB3, UCN2, C1orf21, RGS9, LPAR1, DUSP23, PLXND1, RNF44, LITAF, COL6A1, GATA2, NLK, NIPAL3, PKP2, SNAPC1, SALL4, USP44, C14orf132, TMEM192, GPC2, MCTP1, TENT5C, SRGN, TBC1D2, JAM2, OTOGL, COL24A1, DYSF, TP53I11, GJA3, DDAH1, WNT9A, HAPLN1, MOK, CACNA2D3, PTGES, C1GALT1, PLEKHA7, BAG3, FZD8, EFEMP1, DAB2IP, LRRC17, CD68, ADM, SLC6A9, EPHA5, CCDC28A, CA12, GLIPR2, PRUNE2, ZCCHC14, CSRP2, ANKRD10, FSD1, TMEM132A, LUZP2, COL7A1, CCND2, TMEM200A, PLCH2, PDLIM3, ANKRD1, NRP1, STOM, SCN5A, MMP15, GAL3ST4, HHIPL1, COL6A2, CADM3, SEPTIN4, NINL, SULT1A1, PLAT, AEBP1, SLC35G2, CD74, LTBP4, ZNF853, ST6GAL1, DPYSL3, KATNAL1, ALS2CL, LZTS1
Column: pone.0197350.s007.xlsx-Sheet1-Unnamed_12

Paper: PMC5999111
